Paper: PMC8383387
Source: Rummagene, which extracts columns of genes from supplementary tables. Genes are given as human symbols even where the study used another organism, and not in the table's order.

Column: 12934_2021_Article_1660.nxml--Cluster
Caption: sequence, we performed analysis of secondary metabolite biosynthetic gene clusters with antiSMASH [27] in L**1**  Putative PKS/PKS-NRPS gene clusters predicted in S. tsukubaensis L19C1C2C3C4C5C6C7C8C9C10
Genes (8): C12orf57 C2 C3 C4A C5 C6 C7 C9
